Paper: PMC11189393
Source: Rummagene, which extracts columns of genes from supplementary tables. Genes are given as human symbols even where the study used another organism, and not in the table's order.

Column: 41467_2024_49430_MOESM4_ESM.xlsx-ST8-Unnamed_2
Genes (45): TRIM65, BMP8A, TRIM35, WBP2, SMG6, KIAA1614, ZBTB32, WNT3, ARHGAP27, NMT1, STX6, GSS, LRRC37A2, EGFR, KANSL1, PRDM5, RPSA, ARL17A, LRRC37A, DBF4B, ARL17B, KLHL24, SPPL2C, FBF1, CDK3, KHK, CRHR1, DPYSL5, PLEKHM1, STMN4, UPK1A, TRIM47, ACTR1B, HEXIM1, COX6B1, EFEMP1, CLEC18C, TEN1, NOB1, NSF, MAP6D1, EXOSC6, CLEC18A, WWP2, DCAKD

Column: 41467_2024_49430_MOESM4_ESM.xlsx-ST8-Unnamed_9
Genes (46): CLEC18C, DCAKD, RPSA, FBF1, KLHL24, SMG6, CLEC18A, BMP8A, STX6, ZBTB32, WWP2, TEN1, ACTR1B, TRIM65, TRIM35, COX6B1, EGFR, KANSL1, TRIM47, DPYSL5, PLEKHM1, LRRC37A, HEXIM1, WBP2, STMN4, CDK3, MAP6D1, PRDM5, ARHGAP27, UPK1A, NOB1, KIAA1614, CRHR1, ARL17A, NSF, WNT3, LRRC37A2, EFEMP1, KHK, ARL17B, GSS, SPPL2C, NMT1, DBF4B, FNDC3A, EXOSC6

Column: 41467_2024_49430_MOESM4_ESM.xlsx-ST8-Unnamed_23
Genes (43): GSS, KIAA1614, PRDM5, EFEMP1, COX6B1, CLEC18C, TRIM47, LRRC37A, NOB1, TEN1, DBF4B, KHK, EGFR, LRRC37A2, STMN4, CRHR1, PLEKHM1, EXOSC6, TRIM65, RPSA, STX6, BMP8A, CDK3, DPYSL5, SMG6, WWP2, ID1, ACTR1B, KANSL1, FBF1, CLEC18A, MAP6D1, ARL17A, TRIM35, ARHGAP27, DCAKD, KLHL24, ARL17B, NSF, WBP2, NMT1, WNT3, HEXIM1

Column: 41467_2024_49430_MOESM4_ESM.xlsx-ST8-Unnamed_33; 41467_2024_49430_MOESM4_ESM.xlsx-ST8-Unnamed_34
Genes (42): WWP2, PLEKHM1, TRIM35, NMT1, EGFR, TRIM47, LRRC37A2, PRDM5, ACTR1B, EXOSC6, KHK, ARL17B, DPYSL5, DBF4B, KIAA1614, ARL17A, WNT3, CLEC18C, SMG6, CRHR1, GSS, RPSA, TEN1, MAP6D1, CDK3, KLHL24, TRIM65, COX6B1, NOB1, CLEC18A, HEXIM1, FBF1, STX6, EFEMP1, LRRC37A, WBP2, KANSL1, STMN4, BMP8A, ARHGAP27, NSF, DCAKD

Column: 41467_2024_49430_MOESM4_ESM.xlsx-ST10-Table_10
Genes (361): ZAP70, ORC5, COX5B, MTSS2, UPK1A, HCN4, RAMAC, C16orf95, MOBP, SRRM3, UBL7, DIAPH3, MIER3, HIC1, TANGO6, SPPL2C, CGREF1, DNAAF19, SMCR8, TM6SF1, HAPLN1, GCAT, GATAD2A, COG4, DCAKD, ADAM11, BMP8A, MAPRE3, EFEMP1, BICD2, FBF1, CRHR1, STMN4, MACF1, CUL9, HIP1, SETD9, CABCOCO1, BTBD1, FLII, NSF, ARL17B, HAPLN4, AMZ1, GOSR2, SPATA21, SEC23A, STRN, HOMER2, IL3, UQCRH, BNC1, EXOSC6, GLCCI1, FBXO42, SLC35F6, GEMIN2, LATS1, SEMA3A, FEZ2, MIEF2, SMG6, ARL17A, WBP2, FOXP1, MARK3, DDX19B, PNN, SHTN1, VCAN, SNX13, HAUS5, HDGFL3, CZIB, EMILIN1, SAXO2, ANXA4, OST4, NDUFA13, CD82, SULT6B1, KLHL40, BNIP3L, KIAA0040, TFPI, CKB, EML2, GNA12, EFCAB13, CORO1C, EIF2AK2, RALY, ITCH, LMAN1L, SELPLG, CLUH, LRP11, NMT1, CLEC16A, MAU2, SMIM14, LTBP1, RTN4RL1, NOS1, TCF7L2, BANK1, YEATS2, EML1, TRIM47, UMAD1, GFAP, WWP2, KPNB1, HHATL, P4HA2, DACT1, SLC39A8, UTP4, TSSK6, SCLY, GALK1, PLCD3, GPR4, CPT2, ACOX1, MRPL38, GPR135, RPRML, CYP1A2, CHN2, LLGL1, DAB1, TYMS, ARHGEF40, ULK3, FSHR, CYP1A1, STYXL1, ENO4, CENPP, RFC1, CYP11A1, SUGP1, LIN37, ZBTB47, MDH2, MSH3, YWHAG, PLEKHG1, KHK, SEC22C, UBE2K, CLEC18C, PPCDC, CPEB1, TRAPPC6B, MAGOH, IPPK, CCDC43, OVCA2, ERI1, FCSK, AGBL5, ST3GAL2, AHCY, TRIM65, ZBTB32, ANKRD54, LRRC41, OPA3, CCDC13, EEF1AKMT2, ITGB4, KIF18B, HSPB6, SYBU, FAAH, KALRN, APBB2, SPNS2, SOX10, ROR1, DPH1, FAM187A, ARHGAP33, QDPR, PRDM5, ARHGAP27, PSENEN, KLHL5, DTX2, CHTF8, ABHD1, TMEM131, UNC13D, PREB, CLEC18A, PPIL4, KATNA1, PAFAH1B1, ACSL6, NKTR, POMZP3, MYO15A, LRRC37A2, CPLANE2, PLEKHM1, PLA2G6, U2AF1L4, RUNX2, CILP2, FAM124B, STX6, PCMT1, MAP6D1, PRR23B, DDX19A, NOTCH1, SS18L2, MR1, EFTUD2, SZRD1, TMEM253, YJEFN3, BAIAP2L2, CALCRL, HAS3, SCAMP5, DPYD, UMPS, RPP25, HEXIM2, ZP3, CSF2, LRRC37A, EFL1, TNN, H3-3B, SPECC1, TBKBP1, IGFLR1, IL34, MRPS22, DPYSL5, SCAMP2, MEIOC, SH3PXD2A, LGALS9B, CENPA, CEP120, VIT, CFAP36, SPNS3, PRODH2, COX5A, UNK, WNT9B, H1-0, GALR3, INPP5A, NEO1, HEXIM1, CLUL1, COL4A2, PPP2R2A, TOP3A, CPLX3, MPI, TM6SF2, CRIM1, ACKR3, DYNLRB1, WDR75, TMEM214, PROSER3, ADAMTS8, ANKRD36, PIGU, MAP3K1, HIGD1B, DAAM1, KANSL1, SRF, WNT3, PDPR, NKX6-2, NDRG2, FAM178B, EBAG9, HEATR5B, FAM53B, C15orf40, AARS1, WNT7A, SLC16A8, ITGB3, STH, DHFR, WHAMM, CSK, GINM1, FAHD2B, GJC1, SHMT1, ACBD4, ESPNL, TNKS, POLR2F, ITGB5, KIAA0586, MICALL1, FSD2, ECM2, KMT2B, KLHL24, UGDH, ALKBH5, COL5A2, CCDC33, MAPT, DEXI, KCNK3, ACTR1B, PTCH1, ABRAXAS2, KCNK2, CEBPZOS, PICK1, CEBPZ, ETV2, LRP8, MYO16, ZNF219, NDUFAF7, GLIS3, TNFRSF10A, NUP43, SNTB2, EIF3L, AP3B2, SEMA7A, CLRN2, COX6B1, DBF4B, FMNL1, TACC2, TRIM73, SNX31, PDS5A, GMNC, C1QL1, NPEPPS, MSI2, FAM219B, C22orf23, UPK3B, PRICKLE2, RBM42, PRR23C, SSC4D, SF3B3

Column: 41467_2024_49430_MOESM4_ESM.xlsx-ST10-Positional_ANNOVAR_SNP-to-gene_mapping_of_genomic_risk_loci_discovered_in_UKB_Summary_statistics_from_FUMA_s_ANNOVAR_package_are_reported
Genes (362): PREB, HOMER2, ANKRD54, C16orf95, DYNLRB1, LGALS9B, FAM219B, NMT1, GEMIN2, TOP3A, APBB2, SMCR8, ULK3, DAB1, UQCRH, SF3B3, ZAP70, GPR135, RPRML, KIF18B, ANKRD36, ALKBH5, ABRAXAS2, LRRC41, MAPRE3, YEATS2, TRIM73, CENPP, PROSER3, CLRN2, FLII, ZBTB32, DPYSL5, TNFRSF10A, MSI2, COG4, U2AF1L4, POLR2F, DTX2, CSK, MRPL38, TNN, KHK, SMG6, HIC1, TBKBP1, CHN2, STH, EFCAB13, AMZ1, DHFR, SETD9, SCLY, RPP25, SPATA21, MACF1, ZBTB47, NOTCH1, COX5B, UPK1A, WBP2, INPP5A, CLUH, EXOSC6, CEBPZ, SEMA7A, ADAMTS8, GALK1, MIEF2, FAAH, TACC2, FEZ2, FBXO42, IL34, ORC5, NPEPPS, SELPLG, CLEC18A, CGREF1, ZP3, CKB, ACBD4, UMAD1, LLGL1, SLC35F6, FSD2, PDS5A, UMPS, CILP2, AARS1, CPLX3, ETV2, SPNS3, PPP2R2A, IL3, NKTR, WNT3, NSF, HSPB6, GALR3, SYBU, MPI, LRP8, LRP11, OST4, DDX19A, TYMS, ADAM11, HDGFL3, TMEM131, ERI1, BTBD1, CRIM1, NDRG2, TMEM214, CPLANE2, SZRD1, FSHR, DBF4B, MIER3, SNX13, WDR75, C15orf40, UGDH, TMEM253, RUNX2, ITGB4, SNX31, LMAN1L, DDX19B, SHTN1, TANGO6, EIF2AK2, FMNL1, HAS3, HHATL, C1QL1, UBL7, PPIL4, STMN4, ARL17B, PAFAH1B1, SLC16A8, NOS1, PRDM5, WNT9B, GCAT, BANK1, SNTB2, MOBP, FAHD2B, IGFLR1, FAM124B, EML2, NEO1, NDUFAF7, LATS1, UPK3B, IPPK, CD82, PICK1, SLC39A8, MAP6D1, TNKS, PNN, YWHAG, SRRM3, TRIM47, ANXA4, CYP11A1, PTCH1, PLA2G6, TRIM65, HAPLN1, SCAMP5, CPT2, SSC4D, NUP43, CUL9, CEP120, AHCY, ARHGEF40, BNIP3L, SPNS2, EML1, GOSR2, PRR23C, TFPI, SHMT1, DACT1, GINM1, HEXIM2, QDPR, EFTUD2, CPEB1, ITGB3, DEXI, SAXO2, BICD2, SEC23A, RTN4RL1, SULT6B1, CABCOCO1, KPNB1, LRRC37A2, LTBP1, CLEC18C, BNC1, COX5A, PPCDC, EBAG9, TM6SF2, POMZP3, ACSL6, STRN, RAMAC, DCAKD, WWP2, PSENEN, UNK, STX6, KLHL5, GLIS3, H3-3B, GMNC, ZNF219, EEF1AKMT2, TRAPPC6B, KIAA0040, H1-0, MICALL1, MTSS2, AGBL5, TCF7L2, CEBPZOS, MEIOC, CORO1C, GJC1, PDPR, OPA3, PPP4R3B, SPECC1, BAIAP2L2, CALCRL, EFEMP1, MYO16, ROR1, GFAP, MSH3, FCSK, ENO4, GATAD2A, ACOX1, ACTR1B, MAU2, KIAA0586, CENPA, PLEKHG1, KALRN, ECM2, EIF3L, KLHL40, SUGP1, CCDC43, UBE2K, UNC13D, ESPNL, HCN4, NDUFA13, PCMT1, P4HA2, PRR23B, PLCD3, MYO15A, WHAMM, ARHGAP33, DNAAF19, FAM53B, POM121C, MDH2, RFC1, DPH1, CZIB, NKX6-2, MRPS22, SH3PXD2A, AP3B2, GLCCI1, HIP1, UTP4, MR1, MARK3, SS18L2, TM6SF1, GPR4, RBM42, RALY, OVCA2, HEATR5B, CLUL1, ITGB5, FOXP1, DPYD, KCNK2, CCDC33, COX6B1, SEMA3A, YJEFN3, KLHL24, CYP1A1, FAM187A, LRRC37A, VIT, PIGU, CFAP36, MAPT, HAUS5, HAPLN4, ITCH, C22orf23, KMT2B, PRICKLE2, SPPL2C, PRODH2, COL5A2, SCAMP2, CSF2, ARHGAP27, WNT7A, SRF, KANSL1, GNA12, ABHD1, KATNA1, STYXL1, KCNK3, CYP1A2, SMIM14, BMP8A, HIGD1B, CRHR1, HEXIM1, COL4A2, CHTF8, FAM178B, SOX10, DAAM1, SEC22C, ACKR3, CLEC16A, TSSK6, MAP3K1, PLEKHM1, EMILIN1, MAGOH, FBF1, DIAPH3, CCDC13, VCAN, LIN37, ARL17A, ST3GAL2

Column: 41467_2024_49430_MOESM4_ESM.xlsx-ST10-Unnamed_8
Genes (363): LMAN1L, UBE2K, INPP5A, UPK3B, TFPI, GCAT, QDPR, KMT2B, DCAKD, MOBP, ABHD1, MEIOC, BMP8A, SPNS3, LLGL1, GNA12, CENPP, MIER3, HDGFL3, AMZ1, STH, TRIM47, BTBD1, DACT1, FBF1, WNT3, PRR23C, COX6B1, ZAP70, HSPB6, STX6, SH3PXD2A, PPP2R2A, TRAPPC6B, VIT, UPK1A, IL3, ANKRD36, TMEM253, AP3B2, SAXO2, WNT7A, CLEC16A, GALR3, PLEKHG1, IGFLR1, CEBPZOS, DNAAF19, ADAM11, FBXO42, MTSS2, MRPL38, ENO4, CYP11A1, FNDC3A, GJC1, RPRML, FOXP1, ACTR1B, ITGB3, CUL9, POMZP3, CHTF8, ANXA4, NUP43, IPPK, DHFR, KATNA1, DYNLRB1, CRIM1, FAM178B, SSC4D, HOMER2, BNIP3L, TCF7L2, SEC22C, GPR4, ITGB4, SCAMP2, CPT2, MDH2, HEATR5B, LRRC37A2, FMNL1, SNX13, MSI2, GATAD2A, PREB, KLHL24, SLC35F6, CSK, CKB, MYO15A, NMT1, EIF3L, BAIAP2L2, MAGOH, HAPLN4, KIAA0586, FAM219B, DDX19B, SCLY, MR1, SHTN1, BANK1, PLA2G6, LTBP1, DTX2, TACC2, ST3GAL2, COX5B, NKTR, CLRN2, TM6SF1, SCAMP5, BICD2, KALRN, UNC13D, CEBPZ, CLUL1, DAAM1, CYP1A1, EMILIN1, TNKS, PPCDC, SHMT1, MRPS22, SELPLG, SRRM3, TM6SF2, MAP3K1, ECM2, FAHD2B, UMAD1, AHCY, ROR1, ACKR3, MYO16, POM121C, STMN4, CPEB1, GMNC, EFTUD2, ZBTB32, AGBL5, RPP25, ARL17A, CORO1C, STYXL1, EML1, WNT9B, EEF1AKMT2, PCMT1, MSH3, SOX10, LRP11, GPR135, GALK1, LRRC37A, TMEM214, UMPS, COG4, PAFAH1B1, HEXIM1, PICK1, DPYSL5, RFC1, KCNK2, UGDH, TANGO6, EML2, CSF2, NKX6-2, EXOSC6, UNK, GLIS3, PNN, GFAP, FAM53B, LATS1, SULT6B1, SETD9, SNTB2, WDR75, CCDC43, ACOX1, FSD2, ARHGAP33, MPI, GINM1, GLCCI1, CLEC18A, CLEC18C, C22orf23, EIF2AK2, YEATS2, SMG6, CLUH, SS18L2, NDRG2, PDS5A, CYP1A2, MAU2, AARS1, SEMA3A, ITCH, TRIM73, WHAMM, IL34, WBP2, TBKBP1, ANKRD54, CHN2, EFCAB13, GEMIN2, MAP6D1, FEZ2, CABCOCO1, NDUFA13, HCN4, DAB1, ERI1, ITGB5, DDX19A, PRDM5, STRN, PRICKLE2, MAPT, NPEPPS, LRRC41, MACF1, SMIM14, SLC16A8, SRF, CILP2, OPA3, SNX31, GOSR2, ARHGEF40, PSENEN, SZRD1, ADAMTS8, TNFRSF10A, NEO1, FAAH, HIP1, RBM42, PDPR, ARL17B, OVCA2, MARK3, ARHGAP27, CPLX3, H1-0, HAS3, PLCD3, CCDC13, NSF, KHK, DEXI, RUNX2, PIGU, FAM124B, DPYD, RAMAC, PTCH1, PRODH2, ZNF219, HEXIM2, CEP120, NOTCH1, KIF18B, ACBD4, ABRAXAS2, KLHL40, MICALL1, U2AF1L4, WWP2, ACSL6, EBAG9, EFEMP1, ALKBH5, SPECC1, YWHAG, CALCRL, KIAA0040, SF3B3, PLEKHM1, TSSK6, UTP4, CCDC33, POLR2F, C16orf95, NDUFAF7, PRR23B, ESPNL, DPH1, SLC39A8, HAUS5, YJEFN3, FAM187A, SPATA21, PPP4R3B, MIEF2, KCNK3, CZIB, DBF4B, SEC23A, COL4A2, ORC5, SMCR8, SPPL2C, CRHR1, KANSL1, TYMS, CD82, SPNS2, HHATL, PROSER3, FCSK, C1QL1, UBL7, COX5A, DIAPH3, SEMA7A, BNC1, FSHR, MAPRE3, CFAP36, COL5A2, RALY, FLII, APBB2, VCAN, H3-3B, SUGP1, KLHL5, C15orf40, KPNB1, LGALS9B, HIGD1B, TRIM65, P4HA2, NOS1, UQCRH, SYBU, HAPLN1, ZBTB47, CPLANE2, LIN37, HIC1, ETV2, TOP3A, ULK3, TMEM131, PPIL4, OST4, LRP8, CGREF1, TNN, CENPA, ZP3, RTN4RL1
